Gene lists read by software from the paper's tables and supplementary files (Rummagene). Names were converted to human gene symbols, whatever the organism studied; row order is not kept.

Genes (6): COL1A1, COL2A1, COMP, RPS29, RUNX2, SOX9
Column: 13287_2018_Article_1071.nxml--Gene
Caption: the chondrogenic differentiation of SF-MSC was assessed by mRNA expression levels of RPS29 (housekeeping gene—NM_00**1**)  Primers used for RT-qPCRRPS29RevCOL2A1COL2BCOL1A1ACAN (Aggrecan)VCAN (Versican)COMPSOX9RUNX2BGLAP (OSTEOCALCIN)

Paper: PMC6263063
